Paper: PMC9464257
Source: Rummagene, which extracts columns of genes from supplementary tables. Genes are given as human symbols even where the study used another organism, and not in the table's order.

Column: mmc3.xlsx-Sheet2-Unnamed_2
Caption: Multimedia component 3
Genes (18): ADA, NOX4, RAC2, TUBA1A, FCGR1A, PPP3CA, IGLL5, PIK3CB, ABI1, NFE2L1, SIRPB1, LOXL4, SRM, ABCA7, MST1, ID1, ARL6IP5, FGR

Column: mmc3.xlsx-Sheet2-Unnamed_3
Caption: Multimedia component 3
Genes (17): GNB2, BTK, DFFB, PARK7, ABCA7, RNF41, UNG, IL12A, RAB31, DNPH1, PLD1, NFKB1, GGT1, SPHK1, HDAC6, IGLL5, PIK3C2A

Column: mmc3.xlsx-Sheet2-Unnamed_4
Caption: Multimedia component 3
Genes (21): PIP4K2B, H4C3, SYK, PPIF, STAT6, NR1H3, FYN, GSTP1, ITGB6, RACK1, MERTK, ITPR3, HDAC6, PMM2, ANO6, CDKN1A, TXN2, TRAP1, NFE2L2, ARHGDIA, CLIC1

Column: mmc3.xlsx-Sheet2-Unnamed_5
Caption: Multimedia component 3
Genes (21): LMAN2, NOX3, PDSS2, RNF41, MLH1, F2RL1, PLD3, PPIF, CLIC2, MERTK, WASF2, TLR6, RAC3, HGF, UBE2C, TRAP1, GSTT2, CDC37, WAS, ARPC5, LCAT

Column: mmc3.xlsx-Sheet2-Unnamed_6
Caption: Multimedia component 3
Genes (23): CRP, CCR1, TRAP1, LMAN2, PIK3R2, COQ7, PKD1, GSTT1, CDK2, STAP1, NAB2, ARPC1B, GSTO2, KLF2, ARPC4, PIK3CB, RAB31, PLA2G6, FOS, SGK2, CASK, ITSN1, TDP1

Column: mmc3.xlsx-Sheet2-Unnamed_7
Caption: Multimedia component 3
Genes (22): CDK2, GATA2, CCNA2, CYFIP2, VAV1, GSTZ1, GGT6, ATR, RAB31, HMOX1, GNAS, FGF7, ARPC3, NPHS1, SPACA3, PIK3CA, CDKN1A, NET1, MARCKSL1, TRAP1, FCN1, PIK3C3

Column: mmc3.xlsx-Sheet2-Unnamed_8
Caption: Multimedia component 3
Genes (23): CD300A, RRM2B, SIGMAR1, FCN2, TLR6, CYBB, CDK2, PLK1, NCKAP1, ITPR2, WASF1, NCKAP1L, ARPC1B, RIPK3, SIRT1, SIRPA, NET1, FGFR1, ZNF91, FN1, ITGAM, CTNS, YBX3

Column: mmc3.xlsx-Sheet2-Unnamed_9
Caption: Multimedia component 3
Genes (22): UGT1A6, CDKN2D, TGFB1, SPACA3, PARK7, CD300LF, COMT, KLF2, ITGA2, FCER1G, SIGMAR1, UTRN, ACTR3, PLCG1, PLA2G4B, PPP1CA, DPEP1, DHRS2, FOXP3, SMS, ELMO2, JMJD6

Column: mmc3.xlsx-Sheet2-Unnamed_10
Caption: Multimedia component 3
Genes (22): RACK1, CYBA, KLF2, FBLN5, BAX, ACTR2, PRG3, CPE, MAPK14, EEF1G, CYBB, ANGPTL7, CHEK1, PIKFYVE, SIRPA, PLD2, TMEM106A, PGD, CDC42, ARHGDIA, MYC, TREM2

Column: mmc3.xlsx-Sheet2-Unnamed_11
Caption: Multimedia component 3
Genes (22): CSK, ARPC2, GSTO1, DNM2, CCNT1, VASP, OSGEP, NET1, GPX2, PPP1R7, STK25, TREM1, ACTB, FBLN5, FCGR2A, COL2A1, GSTA5, SP1, CLCN3, IGFBP2, RACK1, PPARG

Column: mmc3.xlsx-Sheet2-Unnamed_12
Caption: Multimedia component 3
Genes (22): NFKB1, ETHE1, FBLN5, CLU, PRDX4, IL9, SIGMAR1, APC, CD300LF, WASF2, CYBA, FARSB, APPL2, STK25, ADCY3, PLD1, DOCK2, NOXA1, PIK3R1, MT1X, AKT1, GSTA5

Column: mmc3.xlsx-Sheet2-Unnamed_13
Caption: Multimedia component 3
Genes (20): DDR1, FBLN5, FECH, CRP, NFIX, CYBA, SLC7A11, POU2AF1, EFNA4, SOD1, MGST2, CAMKK2, PLPP5, AKT2, RIPK3, LANCL1, PIK3R6, C3, ANO6, HSP90AA1

Column: mmc3.xlsx-Sheet2-Unnamed_14
Caption: Multimedia component 3
Genes (21): AHSG, SKIC3, GCLC, NOXA1, PIP5K1A, APP, PRDX3, HSP90AB1, TNFRSF1A, IGFBP7, FCGR1A, G6PD, PARK7, ROMO1, C1QA, LAP3, TLR6, TXNRD2, CD36, CTNNB1, DNM2

Column: mmc3.xlsx-Sheet2-Unnamed_15
Caption: Multimedia component 3
Genes (20): MAPK14, DOCK2, MCM4, F2RL1, MAOA, RIPK3, KLF2, S100A1, MGST1, SPIB, ITPR1, GTF2B, AMPH, ITPR3, TMEM106A, VAV3, BMP2, TXNIP, GSTT4, PRDX3

Column: mmc3.xlsx-Sheet2-Unnamed_16
Caption: Multimedia component 3
Genes (21): IGF1R, FCER1G, TICAM1, TFAM, ZNF277, SUV39H1, RIPK3, CD3G, MGST3, TUSC2, UBE2A, DAPK1, DOCK2, ANO6, RACK1, PLCG2, SOD3, SIRPB1, ABL1, MMACHC, CAMKK2

Column: mmc3.xlsx-Sheet2-Unnamed_17
Caption: Multimedia component 3
Genes (21): GSTA3, ABCA7, CAPNS1, TANK, SOD2, GGT1, ETS2, NUP133, PRKCD, PARK7, CYBA, PIP5K1B, AHSG, MYO9B, FCGR2B, PPARGC1A, PDCD10, C1QB, CLCN3, ECSIT, STK25

Column: mmc3.xlsx-Sheet2-Unnamed_18
Caption: Multimedia component 3
Genes (19): RACK1, F2RL1, PRDX3, ACTN4, SYK, IL18, FN1, MAPK1, PTPN6, TREX1, ARPC4, FPR2, NF2, TMEM106A, CLU, GADD45A, ERBB4, FBLN5, GSTM1

Column: mmc3.xlsx-Sheet2-Unnamed_19
Caption: Multimedia component 3
Genes (21): TUSC2, VAV3, FCER1G, RIPK3, AMPH, TSPAN31, PARK7, MYH9, PLD4, ARPC5, TET2, NOXO1, GAS6, CDH2, EXOC6, TXNRD1, GPX7, NCF2, ATG7, DNM2, GGT7

Column: mmc3.xlsx-Sheet2-Unnamed_20
Caption: Multimedia component 3
Genes (22): C1QC, NFE2L2, HCK, CRP, AHCYL1, AGT, CLCN3, STAP1, FCGR2B, NQO1, CHUK, AKT3, GGT5, LOC102724971, ALG8, GNB1, PRDX4, ZNF277, ARHGDIA, BAIAP2, GSTA4, CAPN2

Column: mmc3.xlsx-Sheet2-Unnamed_21
Caption: Multimedia component 3
Genes (21): VAV2, ANXA5, MYBL2, PIK3R3, FGR, ROMO1, CLU, AGAP3, PRKCE, MERTK, NR2F6, ARL6IP5, MAPK3, OPLAH, XDH, GPX6, ETS1, GATA2, PDCD10, AGTR1, APTX

Column: mmc3.xlsx-Sheet2-Unnamed_22
Caption: Multimedia component 3
Genes (20): PLD3, NRF1, CREB1, NCF4, NFIX, SYT11, CEBPE, VPS33A, AGTR2, PAIP1, GCLC, LRRK2, SIRPA, IER3, TXNRD2, ARPC1B, RAPGEF1, TREX1, GSTM4, PLA2G6

Column: mmc3.xlsx-Sheet2-Unnamed_23
Caption: Multimedia component 3
Genes (20): FPR2, ARPC1A, BCL2L1, CDC20, EDN1, JUNB, GCLM, TKFC, TXNIP, NOXO1, PARK7, GGCT, RBL2, PYCARD, CRYAB, PIK3R2, ARPC3, PPARGC1B, LAT, PLCG2

Column: mmc3.xlsx-Sheet2-Unnamed_24
Caption: Multimedia component 3
Genes (20): GPX3, CPS1, PET100, RGS14, WASL, CD247, CDC25A, GSTM3, CRK, MAPK14, HPGDS, NCKAP1, EGFR, ALOX15, CUX1, ITGA6, NCKAP1L, RAC1, CHUK, SCIN

Column: mmc3.xlsx-Sheet2-Unnamed_25
Caption: Multimedia component 3
Genes (20): CTTN, GSTT2, AKT1, PXDNL, HMGA1, WASF3, ROMO1, APPL1, MMEL1, CEACAM4, TICAM1, GSTM2, CAMKK2, LIMK1, FCGR1A, F2R, GLO1, AGAP3, FCGR3A, APOA1

Column: mmc3.xlsx-Sheet2-Unnamed_26
Caption: Multimedia component 3
Genes (19): PPARGC1A, GAS6, PIK3R2, SIRPA, GPX1, CRP, LRRK2, WDR73, ARPC3, LMAN2, CTNS, PLPP4, TSC2, APOA2, FCGR2A, REL, F2, GSTM5, NCKAP1L

Column: mmc3.xlsx-Sheet2-Unnamed_27
Caption: Multimedia component 3
Genes (19): STAP1, GSTA1, F2RL1, BNIP3, ROMO1, GSR, CCR7, CX3CR1, PIK3CG, CRYGD, PRDX3, IFNG, RAB31, NOX5, FCGR3A, SGPL1, CTSL, WASF1, SPRY2

Column: mmc3.xlsx-Sheet2-Unnamed_28
Caption: Multimedia component 3
Genes (19): ACTR3, PLK3, NUP107, DDR2, SIRPA, GSS, LIAS, CORO1A, GSTA2, GATA2, PTK2B, CYP1A1, FCGR2B, IL1B, CYBA, CYP1B1, PIK3R1, MARK3, CCNA2

Column: mmc3.xlsx-Sheet2-Unnamed_29
Caption: Multimedia component 3
Genes (18): RBPMS, PIK3R5, CYP1B1, GSTA1, ELK1, DHFR, NOX1, COL1A1, HSPA2, CRYAB, WIPF1, IL2RB, NNT, RAPGEF1, POLD1, PIK3R2, TREX1, GSR

Column: mmc3.xlsx-Sheet2-Unnamed_30
Caption: Multimedia component 3
Genes (19): PYCARD, NQO1, LYST, DGUOK, LYN, PIK3CA, HINT1, ADORA1, MGST1, GSTA2, IL6ST, GADD45A, DNM2, GSS, DDAH2, PPARGC1B, RIPK3, IL2RG, MAPK14

Column: mmc3.xlsx-Sheet2-Unnamed_31
Caption: Multimedia component 3
Genes (19): CFL2, MAPK10, DHFR, CD300A, DDAH1, VAV2, HCK, JUND, ERBB2, IL15, WIPF3, GSTA3, FARSA, CRK, RRM1, DNM2, CD47, PSIP1, TICAM1

Column: mmc3.xlsx-Sheet2-Unnamed_32
Caption: Multimedia component 3
Genes (19): ITPR2, CAT, HCK, GSTA4, CDKN1C, DPEP1, ZNF277, FPR2, IL15RA, CCN2, ITGA7, DNM2, SAR1B, CFL1, CDH3, ROMO1, NCKAP1L, TUSC2, RRM2

Column: mmc3.xlsx-Sheet2-Unnamed_33
Caption: Multimedia component 3
Genes (19): GAK, MTOR, AGT, PDCD10, CTNS, PIK3CA, ITGA5, SIRPA, NQO1, SYP, ITGA2, GCLC, ECT2, NCKAP1L, PRF1, HMGB1, PIP5K1C, GSTM1, XKR4

Column: mmc3.xlsx-Sheet2-Unnamed_34
Caption: Multimedia component 3
Genes (19): MYO18A, GSTM2, GNAI2, CLCN3, APOA1, IRF5, JUN, TAFA4, PLCG1, CRYAB, PIK3CB, AGTR1, TADA3, TXNRD2, FOS, GSTK1, TREX1, EGFR, PLA2G4E

Column: mmc3.xlsx-Sheet2-Unnamed_35
Caption: Multimedia component 3
Genes (18): CLN3, MYH2, APOA2, GSR, CX3CR1, CDK9, ENDOG, PIK3CD, TNPO3, LRP1, CRYGD, GSTM3, GNAI3, ASAP2, GPX5, BAD, AGTR2, PNKP

Column: mmc3.xlsx-Sheet2-Unnamed_36
Caption: Multimedia component 3
Genes (15): TNFSF15, SESN3, GSTM4, AKT1, IFNG, PLD4, PLD2, NCF1, PHB1, TERF1, EDN1, TXNDC12, DNM3, PARK7, CYBA

Column: mmc3.xlsx-Sheet2-Unnamed_37
Caption: Multimedia component 3
Genes (16): ETV3, GSTM5, ERN1, GPX1, B2M, ARPC1B, SPACA3, SIGLEC7, GRB2, EGFR, PAK1, CHRNA4, CYP1B1, CYBB, CSNK1G2, IL1B

Column: mmc3.xlsx-Sheet2-Unnamed_38
Caption: Multimedia component 3
Genes (15): CHUK, GSTP1, PIKFYVE, CRK, GPX2, BMPR1A, TYROBP, ADORA1, CYP1A1, WASF3, RXRB, ETS1, GRIN1, IL2RB, CYP2E1

Column: mmc3.xlsx-Sheet2-Unnamed_39
Caption: Multimedia component 3
Genes (16): IL2RG, VAV3, MFGE8, ADORA2A, EZH2, CYP1A2, AKT1, CRKL, CD55, ITGB2, GSTT1, GSTP1, GPX3, MYLK, DHFR, CYGB

Column: mmc3.xlsx-Sheet2-Unnamed_40
Caption: Multimedia component 3
Genes (16): PLCG1, PTPRO, CRK, F2, HBB, PLA2G5, IDH2, TREM2, RAC1, IL15, CYP1B1, ERCC8, NQO1, FABP1, GSTT2, EZR

Column: mmc3.xlsx-Sheet2-Unnamed_41
Caption: Multimedia component 3
Genes (16): IL15RA, AGAP3, FANCC, HSP90AA1, TREM2, PLCG2, HBEGF, GPX4, ABI1, CRP, GADD45A, DNM2, SMAD4, ABCD1, VAV1, GSTZ1

Column: mmc3.xlsx-Sheet2-Unnamed_42
Caption: Multimedia component 3
Genes (15): HAGH, FER, LRRK2, DPEP1, HSP90AB1, PPARG, CLU, SIRPA, DHFR, IDH1, PLD1, ACTR2, ITGA2, F2RL1, COQ2

Column: mmc3.xlsx-Sheet2-Unnamed_43
Caption: Multimedia component 3
Genes (15): PTK2B, ITGAV, ICAM1, ABI2, CSK, OPLAH, APPL2, SETX, CYB5R3, CCR7, NME2, DUSP1, IDH1, AHCY, ARPC5L

Column: mmc3.xlsx-Sheet2-Unnamed_44
Caption: Multimedia component 3
Genes (15): SIRPG, CD300LF, RARB, IFNG, ABCD2, VAV1, NQO1, MYO18A, FOXO1, PLD2, ABCC2, PLCE1, ECT2, GSTK1, GCLM

Column: mmc3.xlsx-Sheet2-Unnamed_45
Caption: Multimedia component 3
Genes (15): CDC42, PLK3, FCGR2A, WIPF2, MGST2, SLC25A13, KDM6B, LRP1, DNM2, SIRT2, EDN1, IL1B, GGT6, IL3, LYAR

Column: mmc3.xlsx-Sheet2-Unnamed_46
Caption: Multimedia component 3
Genes (14): PRKCB, SIRT1, COL1A1, ANPEP, NFE2L2, EEF2, FOXM1, DRD5, YWHAH, MYO10, MPI, AZU1, TAFA4, INSR

Column: mmc3.xlsx-Sheet2-Unnamed_47
Caption: Multimedia component 3
Genes (14): SIRT5, EGFR, CYBA, GGT7, RAF1, TCF3, PIK3R1, CAMK1D, ITGAM, AGT, CHAC2, FOS, CCBE1, CPEB2

Column: mmc3.xlsx-Sheet2-Unnamed_48
Caption: Multimedia component 3
Genes (14): PRKCA, GSTO2, AGTR1, ITGB2, ENDOG, DNM2, SIRT3, PPARGC1B, PLPP5, PTPRC, GLRX2, NFATC1, MAGI2, FXN

Column: mmc3.xlsx-Sheet2-Unnamed_49
Caption: Multimedia component 3
Genes (14): NNT, AGTR2, CLIC5, PAK1, AKT1, ARF6, BRAF, PTPRJ, ALB, DOCK1, NCOA7, GGT5, JAK2, ABL1

Column: mmc3.xlsx-Sheet2-Unnamed_50
Caption: Multimedia component 3
Genes (15): WAS, G6PD, LEP, EDN1, MYO1E, MFGE8, PXDNL, DOCK2, E2F1, FCGR1A, PRDX5, ERCC6, DDAH2, PTX3, GDAP1

Column: mmc3.xlsx-Sheet2-Unnamed_51
Caption: Multimedia component 3
Genes (15): DDAH1, EGFR, ERN1, FCGR2C, RAB27A, PLVAP, DST, PLA2G5, PLPP4, DUOXA2, ODC1, GCH1, DGKK, DOCK1, CNDP2

Column: mmc3.xlsx-Sheet2-Unnamed_52
Caption: Multimedia component 3
Genes (12): CRK, PLSCR1, ETS1, ANO6, FPR2, MTTP, RAP1A, SLC1A1, ITPR1, PIKFYVE, PRKCG, FASTK

Column: mmc3.xlsx-Sheet2-Unnamed_53
Caption: Multimedia component 3
Genes (13): ALOX5, EZH2, GPR37, PRKCD, TLDC2, AHSG, ELMO1, CCL2, AKT1, GSTT2B, ITGA3, SMAD1, TREM2

Column: mmc3.xlsx-Sheet2-Unnamed_54
Caption: Multimedia component 3
Genes (13): AIF1, SELENBP1, PPARG, INPP5D, MTOR, FABP1, IFNGR1, GUCY1B1, SRXN1, SOD1, NOD2, NCK1, F2

Column: mmc3.xlsx-Sheet2-Unnamed_55
Caption: Multimedia component 3
Genes (13): PTEN, ABCD1, ELANE, GGTLC3, ROMO1, ANXA1, ERCC5, FYN, WASF2, FANCC, SFTPD, HCK, APPL2

Column: mmc3.xlsx-Sheet2-Unnamed_56
Caption: Multimedia component 3
Genes (14): VAV2, F2RL1, HDAC2, SMAD3, CLEC7A, LOC102724197, PTK2B, COQ8B, PRKCE, SIRPA, G6PD, TSG101, PIKFYVE, SIRPG

Column: mmc3.xlsx-Sheet2-Unnamed_57
Caption: Multimedia component 3
Genes (14): CRYAB, HGF, SLC11A1, HTT, FER, SETX, GDAP1L1, UNC13D, MPV17L, PIP4P2, CD3G, FANCC, RAC2, MAPT

Column: mmc3.xlsx-Sheet2-Unnamed_58
Caption: Multimedia component 3
Genes (14): ARPC5, MYO10, MMP8, SP2, GGCT, PARP1, F2RL1, PTK2B, SOD1, LYAR, HNRNPD, GCH1, TCF4, FKBP1B

Column: mmc3.xlsx-Sheet2-Unnamed_59
Caption: Multimedia component 3
Genes (14): CRYGD, FCER1G, LYN, TNF, APEX1, PRKCG, CHAC1, ARPC2, SETX, AATF, GPR35, WASL, ASS1, ABCD2

Column: mmc3.xlsx-Sheet2-Unnamed_60
Caption: Multimedia component 3
Genes (14): PLA2G4A, HSF1, GLA, PLA2R1, SESN3, FOXO1, IL12RB1, PRKCD, FCGR1A, C2, BMP1, PTGES2, MT-CO2, PRTN3

Column: mmc3.xlsx-Sheet2-Unnamed_61
Caption: Multimedia component 3
Genes (13): GNAI2, KDM6B, SIRT2, DNM1L, NFE2L2, C3, CLIC3, SYK, FCGR2A, APOA4, NPHS2, AZU1, CYBA

Column: mmc3.xlsx-Sheet2-Unnamed_62
Caption: Multimedia component 3
Genes (13): WDR4, IL6, CYBB, CAMK1D, PLD4, FOXM1, SIRT1, GNAI3, NQO2, MAP2K1, FCGR2B, C4A, NAT8

Column: mmc3.xlsx-Sheet2-Unnamed_63
Caption: Multimedia component 3
Genes (12): CRK, PTEN, FCGR3A, AQP1, SIRT5, P2RX4, CYP1B1, DNM1, GGTLC2, C4B, NLRC4, FOS

Column: mmc3.xlsx-Sheet2-Unnamed_64
Caption: Multimedia component 3
Genes (13): SIRT3, VKORC1L1, TUB, GRB2, FCN1, NOX4, MARCKS, AHCYL1, COL7A1, GGTLC1, PTPRC, IL10, FXN

Column: mmc3.xlsx-Sheet2-Unnamed_65
Caption: Multimedia component 3
Genes (13): PTPRJ, JUN, PTK2, NNT, TULP1, GRIN1, PDGFB, CYP2E1, RPS6KB1, ABL1, GSTO1, DGAT1, FCN2

Column: mmc3.xlsx-Sheet2-Unnamed_66
Caption: Multimedia component 3
Genes (11): GSTP1, FGR, RPS6KB2, PTX3, KCNC2, DDAH2, PDGFRB, FYN, CALR, DAPK1, PRKCE

Column: mmc3.xlsx-Sheet2-Unnamed_67
Caption: Multimedia component 3
Genes (11): ASAP3, DHCR24, PKD2, RAB27A, ERCC6L2, HBB, PRDX5, WIPF2, DDAH1, RAB11FIP2, CD36

Column: mmc3.xlsx-Sheet2-Unnamed_68
Caption: Multimedia component 3
Genes (11): CFL1, PID1, GCH1, RAP1A, MAPK3, FPR2, HIF1A, CD93, DHFR, CD47, ARG1

Column: mmc3.xlsx-Sheet2-Unnamed_69
Caption: Multimedia component 3
Genes (11): BAIAP2, SESN1, MESD, RHOB, IGL, HK2, PLA2G4F, NQO1, CCL2, ALOX12, PRKCD

Column: mmc3.xlsx-Sheet2-Unnamed_70
Caption: Multimedia component 3
Genes (10): YES1, ALOX5, DNM2, ARPC2, GNAO1, NOD2, IGLL1, CD177, CYFIP1, HP

Column: mmc3.xlsx-Sheet2-Unnamed_71
Caption: Multimedia component 3
Genes (9): SYT11, SFTPD, DPEP1, PEAR1, MTOR, BIRC2, GRB2, PTGS2, RAC1

Column: mmc3.xlsx-Sheet2-Unnamed_72
Caption: Multimedia component 3
Genes (9): FYN, ATG3, DUSP1, JMJD6, PTPRC, HSP90AA1, ADGRB1, GPR37, ACTG1

Column: mmc3.xlsx-Sheet2-Unnamed_73
Caption: Multimedia component 3
Genes (10): CLEC7A, MAPK1, RHOBTB2, TOR1A, HSP90AB1, PLA2G6, PTX3, GPX1, IFI6, LBP

Column: mmc3.xlsx-Sheet2-Unnamed_74
Caption: Multimedia component 3
Genes (10): SLC11A1, PIP5K1C, ECT2, NF2, MARCKSL1, ICAM1, MYO18A, G6PD, GSTP1, RAB27A

Column: mmc3.xlsx-Sheet2-Unnamed_75
Caption: Multimedia component 3
Genes (10): EDN1, FPR2, MBL2, SOD1, GSN, MPV17L, ACE2, IFNG, GUCY1B1, SRC

Column: mmc3.xlsx-Sheet2-Unnamed_76
Caption: Multimedia component 3
Genes (10): CORO1C, SYK, GAB2, CLEC7A, EEF2, MFGE8, MYO5A, ANXA1, PRDX5, IL1B

Column: mmc3.xlsx-Sheet2-Unnamed_77
Caption: Multimedia component 3
Genes (10): PLA2G5, EGFR, AGXT2, SPHK2, TLR2, HBA1, IL10, SH3BP1, GCH1, MYO1C

Column: mmc3.xlsx-Sheet2-Unnamed_78
Caption: Multimedia component 3
Genes (10): GCHFR, INS, ALOX15, SLC5A3, MAPT, HBA2, LAT, EIF2S1, PLCG2, TNF

Column: mmc3.xlsx-Sheet2-Unnamed_79
Caption: Multimedia component 3
Genes (11): CD247, PLPP3, MAP3K5, SNCA, ADGRB1, HBB, INSR, AIF1, ABL1, C2, AATF

Column: mmc3.xlsx-Sheet2-Unnamed_80
Caption: Multimedia component 3
Genes (11): ITGAM, SOD1, FCGR3A, LIMK2, ENDOG, MET, FYN, PTX3, HDAC2, C3, NOX1

Column: mmc3.xlsx-Sheet2-Unnamed_81
Caption: Multimedia component 3
Genes (11): SOD2, EPAS1, PLPP4, GLS2, LTAP1, C4A, LIMK1, CLEC7A, ITGB2, MMP2, HGF

Column: mmc3.xlsx-Sheet2-Unnamed_82
Caption: Multimedia component 3
Genes (9): STX2, SYK, HIF1A, C4B, SFTPA1, MMP3, GLA, APPL1, EIF6

Column: mmc3.xlsx-Sheet2-Unnamed_83
Caption: Multimedia component 3
Genes (10): TUB, SESN1, CLN8, JAK2, PLA2G4D, C4B, HMOX1, TGFB1, MMP9, GAS6

Column: mmc3.xlsx-Sheet2-Unnamed_84
Caption: Multimedia component 3
Genes (10): ERCC1, STAP1, ARF4, TULP1, HNRNPD, TGFBR2, PIK3R3, C4BPA, MPO, GNAI2

Column: mmc3.xlsx-Sheet2-Unnamed_85
Caption: Multimedia component 3
Genes (10): ERCC2, THBS1, HP, GATA2, GNAI3, PIK3CA, ARG2, CALR, C4BPB, MPV17

Column: mmc3.xlsx-Sheet2-Unnamed_86
Caption: Multimedia component 3
Genes (9): AKT1, DYSF, MT3, LEP, PLPP1, TSPO, HAVCR1, TUB, APEX1

Column: mmc3.xlsx-Sheet2-Unnamed_87
Caption: Multimedia component 3
Genes (10): SH3PXD2B, TULP1, TLR4, MTR, HSF1, PIK3CB, DUOXA2, ERCC3, CYFIP2, SNX3

Column: mmc3.xlsx-Sheet2-Unnamed_88
Caption: Multimedia component 3
Genes (9): SPHK1, MYB, PLPP2, APOA4, EIF2AK1, TNF, COLEC12, ERCC6, GPX1

Column: mmc3.xlsx-Sheet2-Unnamed_89
Caption: Multimedia component 3
Genes (8): HYAL1, FER1L5, TP53, ERN1, GPX3, PIK3CD, NFE2L2, MEGF10

Column: mmc3.xlsx-Sheet2-Unnamed_90
Caption: Multimedia component 3
Genes (8): ACOD1, GRB2, APOD, FCN3, NOS3, ALAD, ARPC1A, SYT7

Column: mmc3.xlsx-Sheet2-Unnamed_91
Caption: Multimedia component 3
Genes (8): TYROBP, GRIN1, ADIPOQ, ETFDH, NCF1, PJVK, CD36, APOE

Column: mmc3.xlsx-Sheet2-Unnamed_92
Caption: Multimedia component 3
Genes (8): ETS1, PRDX1, ATG5, IL6, PIK3CG, XDH, SCARB1, GSTP1

Column: mmc3.xlsx-Sheet2-Unnamed_93
Caption: Multimedia component 3
Genes (7): ASAP1, CD36, IL19, AQP1, ZNF205, PAWR, ETV5

Column: mmc3.xlsx-Sheet2-Unnamed_94
Caption: Multimedia component 3
Genes (7): EZH2, HBA1, PAX2, LYN, ZC3H12A, IL10, SCARB1

Column: mmc3.xlsx-Sheet2-Unnamed_95
Caption: Multimedia component 3
Genes (7): GLRX2, HVCN1, JUN, HBA2, CD47, VAV3, ABCD1

Column: mmc3.xlsx-Sheet2-Unnamed_96
Caption: Multimedia component 3
Genes (6): PCNA, FABP1, KCNA5, HBM, AKR1C3, PIK3R1

Column: mmc3.xlsx-Sheet2-Unnamed_97
Caption: Multimedia component 3
Genes (6): KCNC2, FANCC, PIK3R2, ZNF580, HBB, RIPK1

Column: mmc3.xlsx-Sheet2-Unnamed_98
Caption: Multimedia component 3
Genes (6): DUOXA1, FANCD2, ERCC6L2, HBD, SMAD3, NME8

Column: mmc3.xlsx-Sheet2-Unnamed_99
Caption: Multimedia component 3
Genes (6): MAPT, PTK2B, KLF4, PDE8A, HBE1, ARG1

Column: mmc3.xlsx-Sheet2-Unnamed_100
Caption: Multimedia component 3
Genes (7): MMP3, STOX1, HBG1, RHOB, CD36, LOC102724971, OSER1

Column: mmc3.xlsx-Sheet2-Unnamed_101
Caption: Multimedia component 3
Genes (6): HBG2, NOS1AP, ALDH3B1, MMP8, PDGFRA, LDHA

Column: mmc3.xlsx-Sheet2-Unnamed_102
Caption: Multimedia component 3
Genes (5): PDK2, HBQ1, FER, MPV17, HDAC4

Column: mmc3.xlsx-Sheet2-Unnamed_110
Caption: Multimedia component 3
Genes (5): APOA4, MAPT, FOXO1, P2RX4, SMPD3

Column: mmc3.xlsx-Sheet2-Unnamed_111
Caption: Multimedia component 3
Genes (5): MB, PRKAA1, NOX4, ICAM1, FOXO3

Column: mmc3.xlsx-Sheet2-Unnamed_112
Caption: Multimedia component 3
Genes (5): IFNG, AXL, PRKN, MAP3K5, KDM6B

Column: mmc3.xlsx-Sheet2-Unnamed_113
Caption: Multimedia component 3
Genes (5): PRKCD, MET, ATP13A2, PAX2, CCN1

Column: mmc3.xlsx-Sheet2-Unnamed_114
Caption: Multimedia component 3
Genes (5): PDGFB, MMP2, SIRT1, IL1B, MAPK1

Column: mmc3.xlsx-Sheet2-Unnamed_115
Caption: Multimedia component 3
Genes (5): FOS, MMP3, IL10, PDGFRB, MAPK3

Column: mmc3.xlsx-Sheet2-Unnamed_116
Caption: Multimedia component 3
Genes (5): MAPK7, INS, SLC7A11, PDK3, MMP9

Column: mmc3.xlsx-Sheet2-Unnamed_117
Caption: Multimedia component 3
Genes (6): PKD2, NCKIPSD, FXN, INSR, MPO, MAPK8

Column: mmc3.xlsx-Sheet2-Unnamed_118
Caption: Multimedia component 3
Genes (5): ITGAM, MAPK9, PON3, MPV17, ALOX5

Column: mmc3.xlsx-Sheet2-Unnamed_119
Caption: Multimedia component 3
Genes (5): PPARA, MT3, MAPK13, ABL1, ITGB2

Column: mmc3.xlsx-Sheet2-Unnamed_120
Caption: Multimedia component 3
Genes (5): PID1, CBX8, MT-ND5, FUT8, EIF6

Column: mmc3.xlsx-Sheet2-Unnamed_121
Caption: Multimedia component 3
Genes (5): FYN, JAK2, MT-ND6, PRCP, DHFR

Column: mmc3.xlsx-Sheet2-Unnamed_122
Caption: Multimedia component 3
Genes (5): NRROS, MSRB3, MTR, PARL, PTPRK

Column: mmc3.xlsx-Sheet2-Unnamed_123
Caption: Multimedia component 3
Genes (5): SLC30A10, G6PD, MYB, PXN, ARF4

Column: mmc3.xlsx-Sheet2-Unnamed_124
Caption: Multimedia component 3
Genes (5): GPX6, PYCR1, ARG2, NFE2L2, PRKCD

Column: mmc3.xlsx-Sheet2-Unnamed_125
Caption: Multimedia component 3
Genes (5): NOS3, FBXO7, PLEKHA1, LEP, SELENOS

Column: mmc3.xlsx-Sheet2-Unnamed_126
Caption: Multimedia component 3
Genes (6): PRDX5, RELA, ARPC4, LPO, PJVK, SPHK2

Column: mmc3.xlsx-Sheet2-Unnamed_127
Caption: Multimedia component 3
Genes (6): RPS3, TIGAR, PRDX1, DUOXA2, ARPC1A, TXN2

Column: mmc3.xlsx-Sheet2-Unnamed_133
Caption: Multimedia component 3
Genes (5): WDR35, XKR6, SOD2, GGT7, NME8

Column: mmc3.xlsx-Sheet2-Unnamed_138
Caption: Multimedia component 3
Genes (6): ACE2, PDK2, SMAD3, GCLM, TNFAIP3, LYN

Column: mmc3.xlsx-Sheet2-Unnamed_139
Caption: Multimedia component 3
Genes (6): STK26, BCL2, MAOB, TPM1, BRK1, HTRA2

Column: mmc3.xlsx-Sheet2-Unnamed_140
Caption: Multimedia component 3
Genes (5): CLEC7A, PKD2, MAPT, GNAO1, TRAF2

Column: mmc3.xlsx-Sheet2-Unnamed_141
Caption: Multimedia component 3
Genes (5): CYFIP1, AGXT2, ATP7A, MMP3, TRPC6

Column: mmc3.xlsx-Sheet2-Unnamed_142
Caption: Multimedia component 3
Genes (5): TRPM2, EGLN1, GPR37, MMP8, PINK1

Column: mmc3.xlsx-Sheet2-Unnamed_143
Caption: Multimedia component 3
Genes (5): APTX, TXN, GPX1, MPO, SLC5A3

Column: mmc3.xlsx-Sheet2-Unnamed_144
Caption: Multimedia component 3
Genes (5): ADPRS, UCP1, BMP7, MPV17, GPX2

Column: mmc3.xlsx-Sheet2-Unnamed_145
Caption: Multimedia component 3
Genes (5): ANKZF1, GPX3, SLC18A2, PCGF2, PLIN5

Column: mmc3.xlsx-Sheet2-Unnamed_146
Caption: Multimedia component 3
Genes (5): PPP2CB, ASS1, RNF112, GPX4, SNCA

Column: mmc3.xlsx-Sheet2-Unnamed_147
Caption: Multimedia component 3
Genes (5): BNIP3, MT3, GPX5, NR4A3, NUDT15

Column: mmc3.xlsx-Sheet2-Unnamed_148
Caption: Multimedia component 3
Genes (5): SOD1, GPX7, PDGFD, MT-CO2, PPP5C

Column: mmc3.xlsx-Sheet2-Unnamed_149
Caption: Multimedia component 3
Genes (5): SOD2, MAP1LC3A, MT-ND2, IMPACT, GSR

Column: mmc3.xlsx-Sheet2-Unnamed_150
Caption: Multimedia component 3
Genes (5): GSS, BRCA1, NCF2, AKR1C3, SMPD3

Column: mmc3.xlsx-Sheet2-Unnamed_151
Caption: Multimedia component 3
Genes (5): NCF4, GSTP1, BST1, BECN1, PRKAA1

Column: mmc3.xlsx-Sheet2-Unnamed_152
Caption: Multimedia component 3
Genes (6): SYK, NDUFS1, AXL, GRB2, GUCY1B1, RIPK1

Column: mmc3.xlsx-Sheet2-Unnamed_154
Caption: Multimedia component 3
Genes (5): PRDX2, CFLAR, SLC25A24, MAPK1, NDUFS4

Column: mmc3.xlsx-Sheet2-Unnamed_155
Caption: Multimedia component 3
Genes (5): TFAP2A, UBQLN1, SPHK1, NFE2L2, MAPK3

Column: mmc3.xlsx-Sheet2-Unnamed_156
Caption: Multimedia component 3
Genes (5): TGFB1, ERO1A, MAPK7, CCNA2, NQO2

Column: mmc3.xlsx-Sheet2-Unnamed_157
Caption: Multimedia component 3
Genes (6): NOS1, MAPK8, RAPGEF1, TGFBR2, GPR37L1, ANXA1

Column: mmc3.xlsx-Sheet2-Unnamed_158
Caption: Multimedia component 3
Genes (5): MAPK9, HBA1, THBS1, KLF4, NOS2

Column: mmc3.xlsx-Sheet2-Unnamed_159
Caption: Multimedia component 3
Genes (5): TSPO, HBA2, CD36, NOS3, MAPK13

Column: mmc3.xlsx-Sheet2-Unnamed_160
Caption: Multimedia component 3
Genes (5): ATP2B4, CCS, HBB, BAD, TLR4

Column: mmc3.xlsx-Sheet2-Unnamed_173
Caption: Multimedia component 3
Genes (5): CCL19, PDK3, HSPB1, PYCARD, COA8

Column: mmc3.xlsx-Sheet2-Unnamed_174
Caption: Multimedia component 3
Genes (5): GSN, CAV1, SDC1, PDK4, APOA4

Column: mmc3.xlsx-Sheet2-Unnamed_175
Caption: Multimedia component 3
Genes (5): PKD2, KHSRP, TRA2B, ANXA1, HYAL1

Column: mmc3.xlsx-Sheet2-Unnamed_176
Caption: Multimedia component 3
Genes (5): PMAIP1, HCK, AKR1C3, IDH1, PINK1

Column: mmc3.xlsx-Sheet2-Unnamed_177
Caption: Multimedia component 3
Genes (5): DYNLL1, NCF1, ANXA3, APOD, ATP7A

Column: mmc3.xlsx-Sheet2-Unnamed_178
Caption: Multimedia component 3
Genes (5): SLC8A1, BECN1, DUOX1, NCKAP1L, APOE

Column: mmc3.xlsx-Sheet2-Unnamed_179
Caption: Multimedia component 3
Genes (5): PON3, ANXA11, BMP7, RIPK1, APP

Column: mmc3.xlsx-Sheet2-Unnamed_180
Caption: Multimedia component 3
Genes (5): BNIP3, DDIT4, HMGB1, IL6, CFLAR

Column: mmc3.xlsx-Sheet2-Unnamed_181
Caption: Multimedia component 3
Genes (5): CCN6, PPARA, SOD1, HSP90AA1, AQP1

Column: mmc3.xlsx-Sheet2-Unnamed_182
Caption: Multimedia component 3
Genes (5): SOD2, IL10, DUOXA1, HSP90AB1, MTARC2

Column: mmc3.xlsx-Sheet2-Unnamed_183
Caption: Multimedia component 3
Genes (5): RGN, APOA1, INS, SOD3, PID1

Column: mmc3.xlsx-Sheet2-Unnamed_184
Caption: Multimedia component 3
Genes (5): JAK2, APOA2, RFK, SRC, STK17A

Column: mmc3.xlsx-Sheet2-Unnamed_185
Caption: Multimedia component 3
Genes (5): PRCP, JUN, KLF4, RAB7B, STAR

Column: mmc3.xlsx-Sheet2-Unnamed_186
Caption: Multimedia component 3
Genes (5): BTK, ICAM3, KCNA5, PARL, CD34

Column: mmc3.xlsx-Sheet2-Unnamed_187
Caption: Multimedia component 3
Genes (5): ATG5, SLC30A10, PRDX2, IRF8, KCNC2

Column: mmc3.xlsx-Sheet2-Unnamed_188
Caption: Multimedia component 3
Genes (5): XKR7, TNFAIP3, ERCC6L2, ROCK2, INAVA

Column: mmc3.xlsx-Sheet2-Unnamed_189
Caption: Multimedia component 3
Genes (5): IFNG, TPM1, CD36, ARG1, PRKCD
